Paper: PMC9396374 (part 2 of 2)
Source: Rummagene, which extracts columns of genes from supplementary tables. Genes are given as human symbols even where the study used another organism, and not in the table's order.

Column: Table_4.XLSX-AR_related_genes_from_OMIM-gene_symbol
Caption: and the removal of duplicates, a total of 945 AR-associated target genes were obtained (**Supplementary Table 4**)  Click here for additional data file
Genes (204): ADAM10 ADRB2 AHR ALOX5 AQP3 BATF BCL11B BCL2A1 BPIFA1 C3AR1 C5 C5AR1 C5AR2 CARMIL2 CBX5 CCL11 CCL18 CCL24 CCL26 CCR3 CCR5 CCR6 CCR8 CD14 CD200R1 CD274 CD300A CD5 CD86 CDH26 CFAP298 CFAP300 CFTR CHD1 CHIA CHRNA1 CLC CLEC1A CLEC7A CNR1 CNR2 COX4I2 CPN1 CRLF2 CX3CR1 CXCL11 CXCL16 DNAAF11 DNAAF19 DNAAF5 DNAH1 DNAH11 DNAI1 DNAI2 DNAL1 DRC2 EDA EDARADD FABP4 FCAR FCER1A FCER1G FCER2 FCGR2A FCGR2B FGF12 FLG FLG2 FOXJ1 FOXP3 GAB2 GAB3 GABRA2 GABRB2 GAD1 GAD2 GCH1 GSTM1 GSTP1 H3C1 HAVCR1 HAVCR2 HLA-DQB1 HLA-DRB1 HLA-G HNMT HRH1 HYDIN ICOSLG IDO1 IKBKG IL10 IL12RB1 IL13 IL17A IL1B IL1RAP IL21 IL21R IL23A IL25 IL3 IL31 IL33 IL33R IL3RA IL4R IL6 IL6R IL9 IRAK3 ITGB2 KMT2A LAIR1 LEP LGALS3 LRBA LY96 LYN MCIDAS MIF MMP2 MMP9 MS4A2 MUC7 NEUROG3 NGF NINJ1 NLRP1 NMUR1 NPSR1 ODAD2 ODAD3 ODAD4 P2RY6 PAG1 PDCD1 PDCD1LG2 PDE4D PF4 PGM3 PHF11 PIK3CD PIN1 PLA2G7 PLCG2 PRG2 PRKCQ PTGDR PTGDR2 PTGER3 PTGS1 PTGS2 PTPN6 RAG1 RAG2 RORC RSPH1 RSPH4A RSPH9 SCGB1A1 SCGB3A2 SELP SERPINB3 SERPINB4 SIK3 SLC37A4 SOCS3 SPAG1 SPI1 SPINK5 SPRED1 SPRR2A SPRR2B STARD7 STAT6 STIM1 SUV39H1 TAS2R10 TAS2R14 TAS2R31 TBX21 TGFB1 TGFBR1 TLR4 TNC TNF TNFRSF18 TNFRSF25 TNFRSF4 TNFSF10 TNFSF11 TNFSF15 TNFSF18 TNIP1 TPSAB1 TPT1 TRAF3IP2 TSLP TTC12 USP38 VDR WAS ZMYND10

Column: Table_3.XLSX-potential_drug_targets_for_HQ-target_genes
Caption: 12 for FF. We found 637 potential drug targets for the 30 active ingredients (**Supplementary Table 3**)  Click here for additional data file
Genes (386): ABCB1 ABCC1 ABCG2 ABL1 ACHE ACP1 ADAM10 ADAM17 ADAMTS5 ADORA1 ADORA2A ADORA2B ADORA3 AHR AKR1A1 AKR1B1 AKR1B10 AKR1C1 AKR1C2 AKR1C3 AKR1C4 AKT1 ALDH2 ALK ALOX12 ALOX15 ALOX15B ALOX5 ALOX5AP ALPG ALPL AMY1A ANPEP APEX1 APP AR ARG1 ATIC AURKA AURKB AVPR1A AVPR2 AXL BACE1 BAD BAZ2A BAZ2B BCHE BCL2A1 BDKRB2 BLK BMP1 BMX BTK CA1 CA12 CA13 CA14 CA2 CA3 CA4 CA5A CA5B CA6 CA7 CA9 CAMK2B CASP3 CASP7 CBR1 CD38 CD81 CDC25A CDC25B CDC25C CDC7 CDK1 CDK2 CDK4 CDK6 CDK7 CES2 CFTR CHEK1 CHIA CHRM2 CHRNA7 CLK1 CLK2 CLK3 CLK4 CMA1 CNR1 CNR2 COMT COQ8B COXFA4 CRHR1 CSF1R CSK CSNK1G1 CSNK2A1 CTSG CTSS CXCR1 CYP11B1 CYP11B2 CYP17A1 CYP19A1 CYP1B1 CYP2C19 CYP51A1 DAO DAPK1 DHCR7 DHFR DHODH DNM1 DRD2 DRD4 DUSP3 DYRK1B DYRK2 EGFR EGLN1 EP300 EPHA1 EPHA2 EPHA3 EPHA4 EPHA5 EPHA6 EPHB2 EPHB3 EPHX2 ERCC5 ERN1 ESR1 ESR2 ESRRA ESRRB EZR F10 F2 F3 FABP1 FABP2 FASN FCER2 FDFT1 FEN1 FGFR1 FGR FKBP1A FLT1 FLT3 FLT4 FOLR1 FOLR2 FPGS FPR1 FPR2 FYN G6PD GABBR1 GART GCGR GLO1 GLRA1 GPBAR1 GPR35 GRK6 GRM4 GSK3B GUSB HDAC1 HDAC10 HDAC11 HDAC2 HDAC3 HDAC4 HDAC5 HDAC6 HDAC7 HDAC8 HDAC9 HMGCR HRAS HSD11B1 HSD11B2 HSD17B1 HSD17B2 HSD17B3 HSP90AA1 HSP90AB1 HTR2A HTR2C HTT ICAM1 IGF1R IL2 IMPDH1 IMPDH2 INSR JAK1 JAK2 JAK3 JUN KDM4E KDR KIT LCK LDHB LIPG LNPEP LRRK2 LYN MAOA MAOB MAP2K1 MAPK1 MAPK10 MAPK8 MAPK9 MAPKAPK2 MAPT MBD2 MCL1 MDM2 MET MGAM MIF MKNK1 MMP1 MMP12 MMP13 MMP16 MMP2 MMP25 MMP3 MMP7 MMP8 MMP9 MPG MPO MTOR MYLK NAE1 NAMPT NEK1 NEK2 NEK6 NOS2 NOX4 NPBWR1 NPC1L1 NR1H2 NR1H3 NR1H4 NR1I3 NR4A1 NTRK1 NUAK1 ODC1 OPRD1 OPRM1 OXTR P2RX7 PARP1 PDE10A PDE2A PDE3A PDE3B PDE4C PDE4D PDE5A PDE7A PDF PDGFRA PDGFRB PDK1 PFKFB3 PIK3C2A PIK3C2B PIK3CA PIK3CB PIK3CD PIK3CG PIK3R1 PIM1 PIM2 PIM3 PKN1 PLA2G1B PLA2G7 PLAA PLAT PLAU PLG PLK1 POLB PON1 PPARA PPARD PPARG PPIA PPP1CA PREP PRF1 PRKCA PRKCE PRKCH PRKCQ PRKDC PRSS1 PTGER1 PTGER2 PTGES PTGS1 PTGS2 PTK2 PTK6 PTPN1 PTPN11 PTPN2 PTPN6 PTPRF PTPRS PYGL QPCT QPCTL RAF1 RET ROCK1 RORA RORC RPS6KA1 RPS6KA2 RPS6KB1 SCD SCN10A SELE SERPINA6 SGK1 SHBG SIGMAR1 SIRT1 SLC19A1 SLC22A12 SLC46A1 SLC5A1 SLC5A2 SLC5A4 SLC6A2 SLC6A4 SQLE SRC SREBF2 STS SYK TAAR1 TAS2R31 TBXAS1 TERT TGFBR1 TLR9 TNKS TNKS2 TOP1 TOP2A TTK TTR TUBB1 TUBB3 TXK TYK2 TYMS TYR TYRO3 UGT2B7 UTS2R VCP VDR WEE1 XDH YES1

Column: Table_3.XLSX-potential_drug_targets_for_BZ-target_genes
Caption: 12 for FF. We found 637 potential drug targets for the 30 active ingredients (**Supplementary Table 3**)  Click here for additional data file
Genes (71): ACHE AR ATP12A BCHE CA12 CA9 CACNA1B CDC25A CDC25B CES2 CHRM2 CSF1R CTSB CTSL CYP17A1 CYP19A1 CYP2C19 CYP51A1 DHCR7 EPHX2 ESR1 ESR2 FDFT1 G6PD GLRA1 GLRA2 HCRTR1 HCRTR2 HMGCR HSD11B1 KCNH2 MAP2K1 MAPK14 MMP13 MTNR1A MTNR1B NAT1 NOS2 NPC1L1 NQO2 NR1H2 NR1H3 NR1I3 PGR PLA2G1B PLA2G2A POLB PPARA PPARD PPARG PREP PTGER1 PTGER2 PTPN1 PTPN6 RIPK2 RIPK3 RORA RORC RPS6KA5 SERPINA6 SHBG SLC6A2 SLC6A3 SLC6A4 SQLE SREBF2 TGFBR1 TTL UGT2B7 VDR

Column: Table_3.XLSX-potential_drug_targets_for_FF-target_genes
Caption: 12 for FF. We found 637 potential drug targets for the 30 active ingredients (**Supplementary Table 3**)  Click here for additional data file
Genes (447): ABCB1 ABCC1 ABCG2 ABL1 ACACB ACHE ACP1 ADAM10 ADAM17 ADAMTS5 ADCY1 ADK ADORA1 ADORA2A ADORA2B ADORA3 ADRA1A ADRA1B ADRA2A ADRA2B ADRA2C ADRB3 AKR1A1 AKR1B1 AKR1B10 AKR1C1 AKR1C2 AKR1C3 AKR1C4 AKT1 AKT2 ALOX12 ALOX15 ALOX5 ALOX5AP ALPL AOC3 APEX1 APP AR ARG1 ASAH1 ATM AURKA AURKB AVPR2 BACE1 BCHE BCL2 BDKRB1 BRAF BRD4 BRS3 C5AR1 CA1 CA12 CA13 CA14 CA2 CA3 CA4 CA5A CA5B CA6 CA7 CA9 CALCRL CAMK2B CASP3 CASP7 CASR CBR1 CCKBR CCR2 CCR9 CD38 CDC25A CDC25B CDC42BPA CDC7 CDK1 CDK2 CDK6 CDK7 CDK8 CES2 CETP CFD CFTR CHEK1 CHEK2 CHRM1 CHRM2 CHRM3 CHRM4 CHRM5 CHRNA7 CHUK CLK1 CLK2 CLK3 CLK4 CMA1 CNR1 CNR2 CPT1A CRHR1 CSF1R CSNK1D CSNK1G1 CSNK2A1 CSNK2A2 CTSB CTSD CTSK CTSL CTSS CTSV CXCR1 CXCR2 CYP11B1 CYP11B2 CYP17A1 CYP19A1 CYP1A1 CYP1A2 CYP1B1 CYP2C19 CYP51A1 DAPK1 DAPK2 DAPK3 DHCR7 DNMT3A DRD1 DRD2 DRD3 DRD4 DUT DYRK1A DYRK1B DYRK2 EDNRA EDNRB EGFR EIF2AK2 EIF4A1 ELANE ELOVL6 EPHB4 EPHX1 EPHX2 ERBB2 ERN1 ESR1 ESR2 F10 F13A1 F2R F9 FAAH FABP1 FABP3 FABP4 FABP5 FDFT1 FFAR1 FKBP1A FLT1 FLT3 FLT4 G6PD GCGR GCK GLRA1 GPR35 GRIA1 GRIN2B GRK2 GRK5 GRK6 GRM1 GRM2 GRM4 GRM5 GSK3A GSK3B GYS1 HCAR2 HCK HCRTR1 HCRTR2 HDAC1 HDAC2 HDAC3 HDAC6 HDAC8 HIPK1 HIPK2 HIPK3 HMGCR HPGD HPGDS HRH3 HRH4 HSD11B1 HSD11B2 HSD17B1 HSD17B2 HSF1 HSP90AA1 HSP90AB1 HSP90B1 HTR1A HTR2A HTR2C HTR6 HTR7 ICAM1 IDH1 IKBKB IMPDH2 INSR ITK JAK1 JAK2 JAK3 JUN KCNA3 KCNA5 KCNH2 KCNK3 KCNK9 KDM4E KDR KIF11 KIT LCK LIMK1 LIMK2 LIPE LNPEP MAOA MAOB MAP2K1 MAP3K14 MAP3K19 MAP3K5 MAP3K7 MAP3K8 MAP4K4 MAPK10 MAPK11 MAPK14 MAPK8 MAPKAPK2 MAPT MCHR1 MCL1 MDM2 MET METAP2 MGAT2 MMP1 MMP12 MMP13 MMP2 MMP3 MMP7 MMP8 MMP9 MPG MPO MTNR1A MTNR1B MTOR MYLK NAAA NAE1 NAMPT NOS1 NOS2 NOX4 NPC1L1 NPY1R NPY2R NPY5R NR1H2 NR1H3 NR1I3 NR3C1 NR3C2 NTRK1 NTRK2 NTRK3 NUDT1 ODC1 OGT OPRD1 OPRK1 OPRM1 OXTR P2RX3 P2RX7 PABPC1 PAK1 PAK2 PAK3 PARP1 PARP2 PDE10A PDE2A PDE3A PDE3B PDE4A PDE4B PDE4C PDE4D PDE5A PDE6D PDE7A PDE8B PDE9A PDGFRB PDK1 PDPK1 PFKFB3 PGGT1B PGR PI4KB PIK3C2A PIK3C2B PIK3C2G PIK3CA PIK3CB PIK3CD PIK3CG PIK3R1 PIM1 PIM2 PIP4K2C PKM PLA2G1B PLA2G2A PLA2G7 PLAU PLK1 PLK2 PLK3 POLB POLK PPARA PPARD PPARG PPIA PPOX PRKCA PRKCD PRKCQ PRKDC PTAFR PTGER1 PTGER2 PTGER3 PTGER4 PTGES PTGIR PTGS1 PTGS2 PTK2 PTK2B PTPN1 PTPN2 PTPN6 PTPRF PTPRS PYGL QPCT RAF1 RARA RARB RARG RBP4 RET RIOK2 ROCK1 ROCK2 RORA RORC RPS6KB1 RXRA RXRG SCD SCN10A SCN2A SCN9A SELE SERPINA6 SGPL1 SHBG SIGMAR1 SIRT2 SLC22A12 SLC5A1 SLC5A2 SLC6A2 SLC6A3 SLC6A4 SLC6A9 SLC9A1 SMO SNCA SOAT1 SOAT2 SQLE SRC SRD5A1 SRD5A2 SREBF2 SSTR4 SYK TAAR1 TACR1 TACR3 TARS1 TBXA2R TBXAS1 TDP2 TERT TGFBR1 TGM1 TGM2 TNKS TNKS2 TOP1 TOP2A TRPA1 TRPV1 TSPO TTR TYK2 UGT2B7 VCAM1 VCP VDR WEE1 XDH

Column: Table_1.XLS-Sheet1-Genes
Caption: Mapk1, and Akt1 and human IL4, IL5, EGFR, MAPK1, and AKT1 are listed in **Supplementary Table 1**  Click here for additional data file
Genes (6): AKT1 EGFR GAPDH IL4 IL5 MAPK1

Column: Table_6.XLSX-Table_S6-name
Caption: of 32, 27, and 24, respectively. The degrees between target nodes are shown in **Supplementary Table 6**  Click here for additional data file
Genes (115): ABCB1 ADAM10 ADAM17 ADRA1A AHR AKT1 ALOX15 ALOX5 ALOX5AP AR ARG1 ATP12A ATP4A BCHE BCL2 BCL2A1 BDKRB1 BDKRB2 BLK CASP3 CETP CFTR CHRM1 CHRM2 CHRM3 CHRM5 CMA1 CNR1 CNR2 CTSG CXCR1 CXCR2 CYP11B1 CYP11B2 CYP1B1 CYP2C19 EGFR ELANE ERBB2 ESR1 ESR2 FABP4 FCER2 GABRA2 GABRB2 HSD11B1 HSD11B2 HTR2A ICAM1 IGF1R IL2 ITK JAK1 JAK2 JAK3 JUN KDR KIT LCK LYN MAPK1 MAPK14 MAPK8 MIF MMP1 MMP2 MMP9 MPO MYLK NOS1 NOS2 NOX4 NR1H2 NR3C1 NR3C2 NTRK1 NTRK2 PARP1 PDE4D PDGFRA PGR PIK3CD PIK3CG PLA2G2A PLA2G7 PLAU PON1 PPARA PPARG PRF1 PRKCA PRKCQ PTGER2 PTGER3 PTGER4 PTGS1 PTGS2 PTPN6 RORA RORC SELE SERPINA6 SHBG SLC6A2 SLC6A3 SLC6A4 SRD5A2 SYK TACR1 TBXA2R TLR9 TRPA1 TRPV1 TXK VCAM1
